Paper: PMC3656315
Source: Rummagene, which extracts columns of genes from supplementary tables. Genes are given as human symbols even where the study used another organism, and not in the table's order.

Column: zbc14636.nxml--Gene
Caption: proteome identified expression of seven GalNAc-Ts (T1, T2, T3, T4, T5, T7, and T12) (**Table 1**)  GalNAc transferases identified by mass spectrometry in human sigmoid colonic epitheliumGALNT1GALNT2GALNT3GALNT4GALNT5GALNT7GALNT12
Genes (7): GALNT1 GALNT12 GALNT2 GALNT3 GALNT4 GALNT5 GALNT7
